Source: Rummagene, which extracts columns of genes from supplementary tables. Genes are given as human symbols even where the study used another organism, and not in the table's order.

Genes (361): ACAA1, ACAA2, ACAD10, ACAD9, ACADL, ACADM, ACADS, ACADSB, ACADVL, ACAT1, ACAT2, ACLY, ACO1, ACO2, ACOX1, ACOX2, ACOX3, ACSBG1, ACSBG2, ACSL1, ACSL3, ACSL4, ACSL5, ACSL6, ADH1A, ADH1B, ADH1C, ADH4, ADH6, ADK, ADORA2A, ADORA2B, ADPGK, AGK, AHR, AIFM1, AK2, AK3, AKAP19, AKR1A1, ALDH16A1, ALDH18A1, ALDH1A1, ALDH1A2, ALDH1A3, ALDH1B1, ALDH1L1, ALDH1L2, ALDH2, ALDH3A1, ALDH3A2, ALDH3B1, ALDH3B2, ALDH4A1, ALDH5A1, ALDH6A1, ALDH7A1, ALDH8A1, ALDH9A1, ALYREF, APOE, ASS1, ATG7, ATP12A, ATP2A2, ATP4A, ATP4B, ATP5F1B, ATP5MC1, ATP5PF, ATP7B, AUH, BAD, BDNF, BICD2, BOLA3, BPGM, BSG, BTD, C1QBP, CASP7, CAT, CBS, CD200, CENPO, CHCHD10, CKB, CLOCK, CNR1, COQ9, COX10, COX11, COX15, COX17, COX4I1, COX5A, COX5B, COX6C, COX7A2L, COX7B, COX7C, COXFA4, CPT1A, CPT1B, CPT1C, CPT2, CR1, CRAT, CS, CYC1, CYCS, CYP2U1, CYP4A11, CYP4A22, DBT, DHTKD1, DLAT, DLD, DLST, DMRT1, DNAJC19, ECHS1, ECI1, ECI2, EHHADH, EIF2AK3, EIF2S1, EIF4E, EIF4EBP1, EPO, ESR1, ESRRA, ESRRG, ETFA, ETFB, FAHD1, FBXL4, FH, FLVCR2, FOXO1, FUS, FXN, GALM, GAPDH, GAPDHS, GCDH, GCK, GDAP1, GFM1, GFM2, GLRX5, GLS, GPBAR1, GPI, GSK3B, HADH, HADHA, HADHB, HIBCH, HK2, HMGCL, HPRT1, HSPA9, HSPD1, HTR2A, HTR2B, HTR3A, HTT, HUWE1, IBA57, ID2, IDH1, IDH3A, IDH3B, IDH3G, IGF2BP2, IL1B, IMMT, INF2, INS, IRS1, KCNJ2, KCNJ5, KCNK9, KLK4, KNG1, KRIT1, LDHA, LHPP, LIAS, LIPT1, LIPT2, LIX1, LRPPRC, MAVS, MDH1, MDH1B, MDH2, MFF, MFN2, MIMS2, MINPP1, MIPEP, MITD1, MRS2, MTIF2, MTIF3, NDUFA1, NDUFA10, NDUFA11, NDUFA12, NDUFA13, NDUFA2, NDUFA3, NDUFA5, NDUFA6, NDUFA7, NDUFA8, NDUFA9, NDUFAB1, NDUFAF1, NDUFAF3, NDUFB1, NDUFB10, NDUFB11, NDUFB2, NDUFB3, NDUFB4, NDUFB5, NDUFB6, NDUFB7, NDUFB8, NDUFB9, NDUFC1, NDUFC2, NDUFS1, NDUFS2, NDUFS3, NDUFS4, NDUFS5, NDUFS6, NDUFS7, NDUFS8, NDUFV1, NDUFV2, NDUFV3, NEU1, NFATC4, NFU1, NGLY1, NME4, NOTCH3, NR1H4, OCIAD1, OCRL, OGDH, OLA1, OMA1, OPA3, OXCT1, OXCT2, PAAF1, PAH, PC, PDC, PDHB, PDHX, PDK4, PDP1, PFKFB1, PFKFB2, PFKFB3, PFKFB4, PFKL, PFKM, PFKP, PGK1, PGM2, PKD2, PKHD1, PKLR, PNPLA6, POLG, POR, PPA1, PPA2, PPAN, PPAN-P2RY11, PPARA, PPARD, PPARG, PPARGC1A, PPARGC1B, PPAT, PRDX6, PRKCZ, PRKN, PROK2, PSEN1, PTEN, PTPA, RARS2, RPS6KB1, RYR1, RYR2, RYR3, SCN9A, SCO2, SDHA, SDHB, SDHC, SDHD, SERAC1, SHMT1, SIRT3, SIRT4, SIRT5, SLC25A20, SLC25A27, SLC25A3, SLC25A4, SLC25A5, SLC27A1, SMPD2, SOAT2, SOD1, SOD2, SRC, SSBP1, STIM1, SUCLA2, SUMF1, SURF1, SZT2, TAFAZZIN, TANGO2, TCF19, TFAM, TIGAR, TIMMDC1, TLR2, TMEM70, TNNT1, TP53, TPI1, TPK1, TSFM, TUFM, TUG1, UCHL1, UCP1, UCP2, UCP3, UQCRC1, UQCRC2, UQCRFS1, VCL, VDAC1, XBP1, YWHAE, YWHAZ
Column: medi-104-e44306-s001.docx-0-x

Genes (33): ACO1, ACO2, ADK, ALDH7A1, ALDH8A1, APOE, ATP7B, BDNF, CAT, CBS, COX11, COX4I1, COX6C, DLAT, ECI2, FH, FUS, GAPDH, GFM1, IGF2BP2, KRIT1, LIAS, MINPP1, MRS2, NDUFA6, NOTCH3, OGDH, OLA1, OXCT1, PAAF1, SIRT4, TIGAR, YWHAZ
Column: medi-104-e44306-s001.docx-1-Gene

Genes (7): ACO1, ALDH7A1, BDNF, DLAT, ECI2, NDUFA6, YWHAZ
Column: medi-104-e44306-s001.docx-2-mRNA

Genes (52): ATF1, BRD2, BRD3, CEBPB, CREB1, CTCF, E2F1, EBF1, EGR1, ELF1, EP300, ERG, ETS1, ETV1, FOS, FOSL1, FOSL2, FOXA1, FOXA2, GABPA, GATA1, GATA2, GATA3, HNF4A, HOXB13, JUN, JUND, KMT2A, MAFK, MAX, MAZ, MYCN, NANOG, NFYA, NFYB, NRF1, POLR2A, RAD21, REST, RFX5, RUNX1, SMARCA4, SP1, SPI1, STAG1, STAT3, TAL1, TBP, TEAD1, TEAD4, TFAP2A, YY1
Column: medi-104-e44306-s001.docx-2-TF

Genes (5): ACO1, BDNF, DLAT, ECI2, YWHAZ
Column: medi-104-e44306-s001.docx-3-mRNA

Paper: PMC12419262
